Paper: PMC7285181
Source: Rummagene, which extracts columns of genes from supplementary tables. Genes are given as human symbols even where the study used another organism, and not in the table's order.

Column: pharmaceutics-12-00409.nxml--Form
Caption: had better flowability and compressibility properties especially those with the lower ratio of Chol (**Table 5**)  Micromeritics of the prepared FEX EIFVF1F2F3F4F5F6F7F8F9F10F11F12F13F14F15F16
Genes (10): F10 F8 F7 F3 ATP5PF F11 F9 F2 F12 F5
